Paper: PMC11424361
Source: Rummagene, which extracts columns of genes from supplementary tables. Genes are given as human symbols even where the study used another organism, and not in the table's order.

Column: HSR2-7-e70091.nxml-Table_4-Serial
Genes (11): C12orf57, C2, C3, C4A, C5, C6, C7, C9, EGFR, PLAC8, SUPT20H

Column: HSR2-7-e70091.nxml-Table_6-Compound_No
Genes (10): C12orf57, C2, C3, C4A, C5, C6, C7, C9, PLAC8, SUPT20H
